Source: Rummagene, which extracts columns of genes from supplementary tables. Genes are given as human symbols even where the study used another organism, and not in the table's order.

Genes (7): GAPDH, NAB1, NPPA, NPPB, SLC2A4, STUB1, TRIM63
Column: ISRN.ENDOCRINOLOGY2012-736860.nxml--Gene; ISRN.ENDOCRINOLOGY2012-736860.pdf-1-Gene
Caption: were purchased from Invitrogen Life Technologies (Burlington, ON). Primer sets served to generate amplicons (**Table 1**)  PCR primer sequencesANPBNPIRAPGATAα-MHCβ-MHCCHIPAtrogin1MURF1GLUT4NAB1GAPDH

Paper: PMC3313578
